Paper: PMC4395400
Source: Rummagene, which extracts columns of genes from supplementary tables. Genes are given as human symbols even where the study used another organism, and not in the table's order.

Column: pone.0122501.s006.docx-0-GENE
Caption: p-values below 0.01 in the following genes: ADRA1A, DDC, PER2, SLC9A9, STX1A and TPH2 (**S6 Table**)  Most significant SNPs (p<0.01) in this study within 51 previously reported ADHD candidate genes*.The most significant SNP is highlighted in bold.(DOCX)  Click here for additional data file
Genes (6): STX1A DDC PER2 ADRA1A SLC9A9 TPH2

Column: pone.0122501.s004.docx-0-GENE
Caption: signal: rs10212985 (p = 1.48E-03), rs13108158 (p = 1.53E-03) and rs1112828 (p = 3.11E-04). **S4 Table**  Details of the top hits of gene-based association tests.A) List of the genes reaching gene-based association p-value below 1.00E-03. "no.snps" refers to the number of SNPs annotated to the specified gene and tested as gene-based association. B) SNPs within CCRN4L gene.(DOCX)  Click here for additional data file
Genes (17): EXOSC8 SAFB2 HOGA1 ISM1 RPL13 ALG5 POU4F1 KLHL40 OR3A1 SUPT4H1 RUSF1 HHATL SHANK1 SH3BP5 TRIM36 NOCT SUPT20H

Column: pone.0122501.s005.docx-0-Previous_GWAS_2
Caption: was reported, we were unable to meta-analyze our data with these previously published results. **S5 Table**  Top hits (p-value ≤ 1.00E-05) from previous GWAS analyses and their details in our GWAS analyses."NR" stands for "not reported", "NA" stands for "non-applicable" and "-" stands for no data in our dataset. SNPs reaching significance at 5% level in our GWAS analyses are highlighted in bold.(DOCX)  Click here for additional data file
Genes (56): FHIT PPM1F CSMD2 ARSB ZSCAN12 GRIK4 MAPRE1 ASTN2 CCDC192 ITGA11 BCL11A TLL2 NT5DC3 UGT1A9 AK8 MAGI2 BMPR1B GPC6 FBXO33 MAN2A2 KCNG4 PEX19 ITGAE CFAP43 ASIC2 ATP2C2 CHMP7 EMP2 UNC5B DNMT3B CEP112 FOXP1 DPP6 PARD3B NAPRT SUPT3H HAS3 CDH13 MAP1B DNM1 CREB5 REEP5 TRIO MMP24 MOBP OXER1 GRM5 ELOVL6 CLYBL CRYGC FRMD1 CPLX2 GPR139 MYT1L ZNF544 EREG
